Source: Rummagene, which extracts columns of genes from supplementary tables. Genes are given as human symbols even where the study used another organism, and not in the table's order.

Genes (7): GSDMB, IKZF1, NPC1L1, PDE4DIP, RETREG1, SLC26A3, TAMALIN
Column: ncomms6965.pdf-1-Gene

Paper: PMC4309441
